Gene lists read by software from the paper's tables and supplementary files (Rummagene). Names were converted to human gene symbols, whatever the organism studied; row order is not kept.

Genes (8): ARHGEF28, EIF4G3, FOXRED1, MSI2, PRKCI, SCUBE3, VIRMA, VPS35L
Column: 12935_2019_Article_905.nxml--Gene_symbol
Caption: Expression of circRNAs in GC and control tissues was evaluated in four microarray datasets (GSE7809**2**)  Basic characteristics of the eight differently expressed circRNAsMSI2FOXRED1SCUBE3C16orf62RGNEFEIF4G3PRKCIKIAA1429

Paper: PMC6636116
